Paper: PMC10980709
Gene lists read by software from the paper's tables and supplementary files (Rummagene). Names were converted to human gene symbols, whatever the organism studied; row order is not kept.

Column: 41598_2024_Article_57513.nxml-Table_1-Gene
Genes (11): AGXT, ATP7B, CFTR, G6PD, GAA, GALC, GJB2, GRHPR, HBB, RDH12, RPGRIP1L

Column: 41598_2024_Article_57513.nxml-Table_2-Gene
Genes (12): AGXT, ATP7B, CFTR, G6PD, GAA, GALC, GJB2, GRHPR, HBB, RDH12, RPGRIP1L, USH2A
